Paper: PMC13696122
Gene lists read by software from the paper's tables and supplementary files (Rummagene). Names were converted to human gene symbols, whatever the organism studied; row order is not kept.

Column: mmc2.xlsx-PFVM_HEATMAP-PFVM
Genes (42): A2M, ADIPOQ, AKAP1, ASNS, BRCA1, C1QA, CCL20, CD163, CD5, CD68, CREB3L1, CTSC, CX3CR1, CXCL13, CXCR5, CXCR6, CYBB, CYLD, FGF2, FLT3, HDAC7, IDO2, IKBKG, IL10, IL33, ITGB2, KITLG, LYZ, MPL, MST1, ORM1, PGC, PLA2G2A, PTCRA, RIPK2, SELE, SHH, SNAI1, SYK, TBX3, TNFRSF1B, VEGFA

Column: mmc2.xlsx-sk_HEATMAP-FVP_SK
Genes (24): ASPM, ATG5, AXIN2, BCL2L11, BIRC3, CASP6, CDH2, CXCL9, DDIT3, FLT4, GAS1, IL21, KDM1A, KLF4, LTF, MAD2L1, MAGEA4, MAPK8, MLF1, MLH1, PDGFC, PIK3CG, PIM1, TNFRSF12A
